Paper: PMC8474670
Gene lists read by software from the paper's tables and supplementary files (Rummagene). Names were converted to human gene symbols, whatever the organism studied; row order is not kept.

Column: main.nxml--Cytokines
Caption: because their concentration was below the LLOD in more than 15% of the samples (**Table 2**)  Serum cytokine concentrations in umbilical cord blood. LLOD, the number (Nb ​< ​LLOD) and proportion (% <LLOD) of serum samples in which cytokine concentrations were below LLOD, minimum (Min.), median, maximum (Max.), mean concentrations, and standard deviation (SD) are indicated for the 27 biomarkers assessed. Filled circles: variable includedCCL2CCL3CCL4CCL11CCL17CCL26CXCL10GM-CSFIFN-γIL-1αIL-1βIL-2IL-4IL-5IL-6IL-7IL-8IL-10IL-12/IL-23 p40IL-12 p70IL-13IL-15IL-16IL-17AVEGF-ATNF-αTNF-β
Genes (16): CCL2, CCL11, IL7, CCL17, IL15, IL6, CCL3, IL5, IL2, IL4, CCL26, IL17A, IL10, CCL4, IL13, CXCL10
